Paper: PMC5378175 (part 2 of 7)
Source: Rummagene, which extracts columns of genes from supplementary tables. Genes are given as human symbols even where the study used another organism, and not in the table's order.

Column: supp_gr.198044.115_Supplemental_Table_S2.xls-Supplemental_Table_S3-Unnamed_6
Caption: Supplemental Material
Genes (765): ABCA3, ABCG2, ABHD16A, ABHD4, ABLIM1, ABRACL, ACAA1, ACADS, ACCS, ACE, ACER2, ACSS1, ACSS2, ACTB, ACTN4, ACVR1, ADAM19, ADGRV1, AGK, AGPAT1, AGPAT3, AGTRAP, AHSP, AIFM2, AKR1A1, AKT1, ALDH1A1, ALDH2, ALDH4A1, AMOTL1, ANAPC11, ANGEL1, ANKRD13A, ANO6, ANXA2, ANXA4, ANXA9, AP1G2, AP1M2, AP3D1, APBB1, APOA1, APOC1, APOC3, APRT, ARGLU1, ARHGAP10, ARHGAP18, ARHGAP29, ARHGAP32, ARHGEF16, ARHGEF17, ARHGEF25, ARHGEF39, ARHGEF5, ARL4A, ARMCX1, ARMCX3, ARMCX6, ARRDC1, ARRDC3, ASAH1, ASAP2, ASS1, ATP11A, ATP11B, ATP12A, ATP1B1, ATP5F1E, ATP5MC2, ATP6V1B2, ATP6V1C2, ATRAID, B3GALNT1, B3GNT2, B3GNT5, B3GNT7, BACE2, BBS4, BCAR3, BCKDHB, BCL3, BCO1, BEND7, BEX3, BICDL2, BIN1, BIRC3, BLOC1S1, BMP6, BMPR2, BRD4, BTBD3, BTN2A2, C11orf52, C12orf57, C1QTNF1, C1orf21, C1orf210, C2orf72, C3orf80, CAD, CADM1, CALD1, CAMK1, CAMK2D, CAMK2G, CAMTA2, CAPN1, CAPN10, CARHSP1, CASKIN2, CAST, CATSPERZ, CAVIN2, CBR4, CCBE1, CCDC6, CCDC69, CCDC82, CCL20, CCL28, CCNG2, CCNY, CD151, CD24, CD44, CD47, CD59, CD63, CD86, CDH2, CDH26, CDK6, CDON, CDX2, CEMIP2, CFAP47, CFAP90, CHI3L1, CHPF, CHST11, CHST3, CLCA1, CLCN5, CLDN3, CLDN7, CLIC1, CLIC4, CLTC, CLTCL1, CMBL, CMIP, CMTM3, CMTM6, CMTM7, CNPPD1, CNTNAP2, COL1A2, COL4A1, COL4A2, COMMD4, COMMD7, COMTD1, CORO1B, CORO7, COTL1, COX7A2, CPM, CPNE8, CRIPTO, CRTAP, CRTC3, CRYBG2, CSRP1, CST3, CSTB, CTNNB1, CTNS, CTSB, CTSC, CTSD, CTSE, CTTN, CYB5R3, CYBA, CYFIP1, DAG1, DCAF5, DCXR, DDR1, DECR1, DEGS1, DENND5A, DEPP1, DIRAS3, DMRT3, DNMT3A, DNMT3B, DNPEP, DOCK1, DOCK9, DPPA2, DPPA5, DPYSL3, DST, DUSP4, DVL3, DYNC2I2, ECH1, ECHDC3, ECI2, EDEM1, EEA1, EEF1G, EFNB2, EGR1, EIF2AK4, EIF4E3, ELF3, ELOVL1, ELOVL6, EML3, ENPEP, ENTPD8, ERBB2, ERGIC1, ESYT1, ETV4, ETV6, FABP3, FABP5, FAM234A, FAM3A, FARP1, FARS2, FBLIM1, FBXL6, FBXW4, FERMT1, FES, FGF12, FKBP1B, FKBP9, FLII, FLOT2, FN1, FNBP1L, FNIP2, FOXA2, FOXP1, FREM2, FTH1, FUCA1, FUCA2, FUT8, FUT9, FZD4, G6PC3, GAB2, GABARAP, GAL3ST1, GALNT18, GARRE1, GAS7, GATA2, GATA3, GATA4, GATD3, GCLC, GGT7, GLIPR2, GLMP, GLRX, GLTP, GMPR, GNAS, GNG12, GNS, GOLT1A, GPR15LG, GPR161, GRAMD1A, GRAMD1C, GRAMD2B, GRHL1, GRHL2, GRHL3, GRN, GSC, GSE1, GYS1, HAND1, HCST, HEBP1, HEG1, HELZ, HES1, HEXB, HIBADH, HID1, HIF1A, HIGD2A, HIVEP2, HMGCL, HMGCS1, HNF1B, HOXA7, HS6ST2, HSBP1L1, HSD17B1, HSD3B1, HSP90B1, HSPA1A, HSPB8, HYAL3, IAH1, ICA1, IDH1, IDH2, IDUA, IFFO1, IFI27L2, IFITM2, IFITM3, IGF1, IGF2R, IGFBP6, IGSF3, IKBKB, IMMP2L, INAVA, INHA, INPPL1, INSIG1, IQGAP2, IQGAP3, ISYNA1, ITGA1, ITPRID2, ITSN2, IVNS1ABP, JARID2, KANK1, KANK4, KCNJ15, KDELR1, KHDC3L, KIAA0040, KIAA1217, KIFC3, KLHL36, KRCC1, KRT18, KRT19, KRT7, KRT8, KRTCAP3, LACTB2, LAD1, LAMA1, LAMA4, LAMB1, LAMC1, LAMC2, LAMP2, LARGE2, LBH, LCLAT1, LEFTY1, LEP, LGALS1, LHPP, LIMD2, LIMK2, LIPG, LITAF, LRATD2, LRPAP1, LTBP1, LY6G6C, MAB21L3, MAB21L4, MAGEA8, MAP2K5, MAP3K6, MAP4K3, MAPKAPK3, MAPRE2, MAST4, MBP, MBTPS2, MELK, MEMO1, MET, MFF, MFGE8, MGMT, MGST2, MICAL2, MIF4GD, MIMS2, MME, MMP15, MPDZ, MPG, MPND, MPST, MROH1, MRPL10, MSRA, MST1R, MT1B, MT1H, MT2A, MT3, MTAP, MTTP, MTUS1, MTUS2, MUC15, MVP, MX1, MYH11, MYL3, MYL6, MYL9, MYO5B, MYO6, MYOF, NAALAD2, NADK, NAV2, NDUFV1, NEDD4L, NEIL1, NEK3, NF1, NFASC, NFKB1, NFU1, NIBAN2, NID1, NID2, NIM1K, NIPSNAP1, NIPSNAP3A, NNT, NOL4L, NOXA1, NPC1L1, NPEPL1, NPHP3, NPM3, NPY, NR2F2, NRG1, NT5C, NUDT16, NUMB, NUP210, OAF, OBSL1, OCLN, OCM2, OSBPL5, OSBPL7, OVOL1, P2RX4, P3H2, PABIR2, PAK1, PALLD, PANK1, PAOX, PAQR7, PAXX, PCCA, PCSK5, PCTP, PDCD4, PDGFC, PDIA3, PDLIM5, PEX6, PFKFB2, PGAP1, PGCKA1, PGS1, PHF1, PHGDH, PHLDA1, PHLDB2, PHTF2, PI4K2B, PIK3C2B, PIR, PIWIL4, PJA1, PKD1L2, PKM, PKN1, PKP3, PKP4, PLA2G12B, PLAC8, PLCB4, PLEC, PLEKHA6, PLEKHA7, PLLP, PLSCR1, PLTP, PLXNB1, PMM1, POC1A, POC1B, POGLUT3, POLR3GL, PORCN, PPARG, PPFIBP2, PPIC, PPIH, PPM1H, PPME1, PPP1R13L, PPP1R35, PPP1R3D, PRCD, PRDX6, PRG2, PRKAA2, PRKCH, PRKCSH, PROM1, PROS1, PRSS23, PSAP, PSD4, PSEN2, PSME1, PTGES, PTK2B, PTOV1, PTPN13, PTPN3, PTPN5, PTPN6, PTPRD, PTPRF, PTPRH, PTPRZ1, PUDP, QSER1, RAB11FIP5, RAB17, RAB25, RAB32, RAB3IL1, RALB, RAPGEF2, RAPGEF4, RARRES1, RASGRP1, RASGRP2, RASSF4, RCN2, RDM1, REPIN1, REX1BD, RHBDD3, RHOBTB1, RHOBTB3, RHOC, RHOD, RHOV, RICTOR, RIPK2, RIPOR1, RNASET2, ROGDI, RSPO3, RTL9, RUNX1, RUSF1, S100A13, S100A14, S100A6, S100P, S1PR3, SACK1B, SACK1D, SAMD12, SAMD14, SCARB2, SCMH1, SCRN2, SELENBP1, SEMA3C, SEMA6A, SEPTIN10, SEPTIN8, SERPINB9, SERPINH1, SESN3, SESTD1, SGSM3, SH3BGRL, SH3BGRL2, SH3BP5, SH3D19, SH3GLB2, SH3KBP1, SHARPIN, SHISA5, SHTN1, SIM2, SKAP2, SLC11A2, SLC13A5, SLC15A2, SLC16A5, SLC19A2, SLC19A3, SLC1A3, SLC25A1, SLC25A13, SLC26A6, SLC28A3, SLC2A1, SLC39A11, SLC39A8, SLC44A2, SLC44A3, SLC51A, SLC6A20, SLC6A6, SLC7A8, SLCO2A1, SLCO2B1, SLFN5, SMAGP, SMPD1, SMTN, SNTB1, SNX33, SOCS3, SOD2, SORBS2, SOX17, SP8, SPAG7, SPINT1, SPIRE2, SPNS1, SPSB4, SREBF1, SREBF2, SRI, ST14, STARD10, STOX1, STRA6, STS, SUCLG2, SUN2, SUSD3, SYNJ2, SYT13, SYTL2, TACSTD2, TAX1BP3, TBC1D30, TBC1D5, TBX18, TBX3, TCAF1, TDRP, TESMIN, TET2, TFAP2A, TGFBR3, THSD4, TLN2, TMEM107, TMEM120A, TMEM123, TMEM14C, TMEM154, TMEM184C, TMEM256, TMEM259, TMEM268, TMEM54, TMEM63A, TMEM82, TMPRSS2, TMPRSS3, TMSB10, TMSB4X, TMTC4, TNNT2, TOR3A, TP53INP1, TPCN2, TPI1, TPK1, TPM1, TPP1, TRERF1, TRIM29, TRIM6, TRIM63, TRIM8, TRPV2, TRPV6, TSPAN18, TSPAN4, TSPO2, TSPYL5, TST, TTC9, TTYH1, TUBGCP2, TWIST1, TXNDC12, UACA, UBE2H, UFL1, UGCG, UNC13D, UROD, USP20, USP3, USP35, UTRN, VAMP8, VEGFB, VGLL1, VPS16, VTCN1, WASF2, WBP1L, WDFY1, WDFY3, WIPF1, WLS, WNT16, WWC3, XRCC1, XYLT1, YAP1, ZAP70, ZBTB4, ZFHX3, ZFP36, ZFP64, ZIC3, ZMIZ1, ZNF395, ZNF655, ZNF75D, ZNRF2, ZSWIM8

Column: supp_gr.198044.115_Supplemental_Table_S2.xls-Supplemental_Table_S3-Unnamed_8
Caption: Supplemental Material
Genes (402): AAMP, ACBD3, ACTL6A, ACTR3B, ADAT1, ADH5, AHCYL1, AKAP19, AKIRIN2, AKTIP, ALG13, ALKBH1, ALKBH2, ANAPC10, ANKRD28, ANKRD50, ANO10, APC, ATG12, ATP1A1, ATP5F1C, ATXN2, AURKA, BBC3, BCDIN3D, BLOC1S2, BRDT, BSPRY, BTBD10, BUB3, C1orf146, C5orf63, CALM2, CALML4, CAPRIN1, CASP8AP2, CBLL1, CCDC117, CCDC66, CCDC77, CCDC90B, CD47, CD58, CDC23, CDC26, CDC27, CDK7, CDYL, CEBPD, CENPF, CENPQ, CENPU, CEP57, CEP57L1, CEP78, CEP95, CERT1, CETN2, CETN3, CFAP298, CFAP95, CFDP1, CHEK1, CHEK2, CHML, CHST15, CHST9, CKS1B, CLEC10A, CLK1, CLK4, CLP1, CNBP, COA6, COMMD2, COX20, CRLF3, CRPPA, CSDE1, CTSV, CYB5B, CYRIB, DBI, DCAF4L2, DCLRE1A, DCTN4, DDX43, DDX47, DEPDC7, DHFR, DHRS7, DHX15, DMTF1, DNAJA1, DNAJC13, DNAJC19, DPY30, DRAM1, DST, DUSP12, DYNC2LI1, DYNLT2B, DZANK1, EDRF1, EIF4G3, ELAPOR2, ELOVL6, EMC2, ENPP4, ENY2, EPC2, EQTN, ERCC6L2, ERP44, ERRFI1, ETFA, ETFDH, EXOSC3, EXPH5, FAM162A, FAM76A, FAR1, FIGNL1, FILIP1, G2E3, GAB3, GCC2, GIN1, GLMN, GMNN, GOLGA5, GOLGA7, GRHL1, GTF2A2, GTF2B, GTF2H1, GTF2H2, H3-3B, HACL1, HMG20A, HMGB1, HMGB3, HMGCS1, HNRNPC, HNRNPD, HNRNPDL, HNRNPF, HNRNPK, HPF1, HTATSF1, IARS2, IFT25, ILF2, IMPA1, ING2, INPP5F, INTS12, INTS8, INTU, IREB2, KATNAL2, KBTBD4, KDM3A, KDM3B, KIAA1328, KIF14, KRR1, KRT222, KYNU, LAMA1, LAMTOR3, LAP3, LARP1B, LGMN, LLPH, LMLN, LRRC1, LSM1, LSM5, MACF1, MAD2L1, MAGED1, MAGOH, MAP1LC3B, MAP1LC3B2, MAP3K4, MAPRE1, MEAF6, MED21, MELK, METTL14, METTL2A, MICU1, MINPP1, MITD1, MLLT10, MOB1A, MOB3B, MROH9, MRPL13, MRPL18, MRPL39, MRPS9, MSH2, MTA3, MTERF3, MTERF4, MTHFS, MTIF3, MTPAP, MTPN, MTUS1, MYL12B, NAA38, NDUFC1, NECAP2, NEMP2, NETO2, NFU1, NFYB, NGDN, NPEPPS, NPM1, NR2C1, NUP35, NUP37, NUS1, OBI1, ORC5, ORMDL1, OSTF1, OXNAD1, PACSIN2, PALB2, PAPOLA, PARP2, PBK, PCM1, PDCD10, PDCD5, PDCD7, PDCL, PDIA5, PFDN4, PGRMC2, PIK3CA, PLA2G12A, PLEKHG4, PNPLA4, POLG2, POLR2K, PPIA, PPP1R8, PRC1, PRDX6, PRKAR1A, PRKCI, PRPF31, PRRC1, PSME4, PTER, PTPRG, RAB11A, RAB14, RALA, RAMAC, RASSF8, RB1CC1, RBM11, RBM17, RBM27, RESF1, RHOBTB1, RIOK2, RNF13, RNF149, RPL14, RPL17, RPL21, RPL34, RPL4, RPS6KB1, RRN3, RSRP1, RUMY1, RUVBL1, SACM1L, SAV1, SAYSD1, SCAF11, SCN3B, SCPEP1, SDCBP, SEC22A, SEC63, SERF2, SESN1, SGK1, SGTB, SKAP2, SKIC3, SLC35A3, SLC35B2, SLC71A1, SLC71A2, SMAD2, SMAD4, SMAD9, SMAP2, SMIM13, SMN2, SNRPE, SNTB1, SNX13, SOHLH2, SPC25, SPCS2, SRP19, SRP54, SRP68, SRSF7, ST3GAL5, STAM, STK26, STRBP, STXBP5L, SUB1, SUCO, SUMO1, SUPT16H, TADA1, TAX1BP1, TBCA, TDRD7, TENT2, TENT4B, TEX2, TEX26, TFAP2C, TFCP2, THUMPD2, TIAL1, TIMM21, TIMM9, TM9SF2, TMEM126B, TMEM14A, TMEM167B, TMEM218, TMEM232, TMEM87A, TMSB15B, TNFAIP8, TOP2A, TOP2B, TP53BP2, TPM4, TRA2B, TRIP13, TSG101, U2AF1, UBA3, UBA5, UBE2C, UBE2E1, UBE2N, UBE2T, UBFD1, UBXN2A, UBXN7, UFM1, UGP2, USP32, VIRMA, VPS26A, VRK1, WDR37, WDR53, WDR75, YME1L1, ZBTB2, ZCCHC9, ZDHHC17, ZFAND5, ZFAND6, ZFP90, ZMYM2, ZMYM5, ZNF143, ZNF256, ZNF267, ZNF281, ZNF284, ZNF285, ZNF30, ZNF461, ZNF638, ZNF677, ZNF706, ZNF804B, ZPLD1, ZRANB2

Column: supp_gr.198044.115_Supplemental_Table_S2.xls-Supplemental_Table_S3-Unnamed_9
Caption: Supplemental Material
Genes (364): ABCB10, ABHD13, ABHD3, ACSL3, ACSL6, ADISSP, ADO, AGGF1, AKAP1, ANKRD26, ANP32B, ANXA11, AP5S1, ARF4, ARHGEF5, ARID4A, ARL1, ARPC5L, ASF1B, ATP2B1, ATP6V1H, B4GALNT2, BAZ1A, BAZ1B, BPNT2, BRD10, BRD2, BRDT, BRPF1, BTBD7, BUD23, C4orf46, CANT1, CAPN10, CBX2, CCDC174, CCDC186, CCDC59, CCDC6, CCT6A, CD69, CDC20, CDC25A, CDC45, CDCA4, CDK11B, CELF1, CEP85L, CETN3, CFAP97, CHD1, CHERP, CLIC4, COX4I1, COX7A2, CRTAM, CTDP1, CXXC5, CYB561D1, DCUN1D2, DCUN1D5, DGKE, DHX36, DND1, DUS4L, DUSP18, DUSP2, EEIG1, EI24, EIF3A, ELOVL4, ELOVL6, EPN2, ERGIC2, ERLIN2, ESYT2, ETNK1, F3, FAAH, FABP3, FAF2, FAM133B, FAM3A, FAM53C, FBXO11, FBXO33, FBXO46, FECH, FOXP2, FST, FSTL1, FYTTD1, GAD2, GEMIN5, GGCX, GGNBP2, GID8, GINS4, GIPC2, GLRB, GTPBP3, H3-3B, HDIP1, HEBP2, HERC5, HGH1, HHEX, HILPDA, HSD3B1, HSD3B2, HSPA8, IER3IP1, IGFBP5, IL4, INSIG1, IQGAP3, ITGAE, JARID2, KCNA7, KHDRBS1, KIF5B, KLF11, KLF16, KLF5, KLHL21, KPNA1, KPNA6, KRT15, KRTCAP2, LARP7, LATS2, LEAP2, LIPA, LIPT2, LMNB2, LPAR3, LRRFIP1, LRWD1, LSM4, LYRM2, MAFF, MAFG, MANSC1, MAP2K1, MAP3K7, METTL22, MFHAS1, MINDY2, MIPEP, MIS18A, MLF2, MMP11, MPG, MPIG6B, MRPL23, MRPS23, MSH6, MTDH, MTF2, MTMR6, MTMR9, MYDGF, MYPOP, MZT1, NAA20, NAF1, NAPB, NAT16, NCOA3, NEMF, NFATC3, NFKBIA, NFRKB, NIPBL, NOP16, NOXA1, NPTX2, NSUN3, NTAQ1, NUCB2, NUDCD2, OMA1, OTUD4, OTUD6B, OXSR1, PABPC3, PABPC4, PARD6G, PARP12, PCP4L1, PDCD2, PDE8B, PDK1, PGBD2, PGM2L1, PHF1, PHOX2A, PIAS1, POLDIP3, POLR1F, POLR2K, POP7, PPA1, PPIL4, PPP1R12A, PRDX3, PRMT1, PRPF38B, PSKH1, PSMA5, PSMD9, PTAR1, PTTG1, PUM1, PWP1, PXDC1, PYGL, QKI, RAB22A, RAP1A, RBAK, RBFOX2, RBMS1, RBPJ, RCN2, REEP1, RETREG2, RNF138, RNF170, RO60, RPF2, RPL12, RPL15, RPL27, RPL27A, RPL29, RPL30, RPL35A, RPL36, RPLP1, RPP14, RPS14, RPS15, RPS2, RPS20, RPS21, RPS23, RPS28, RPS3, RPS6KA5, RPS9, RSF1, RTRAF, SBNO1, SCN1B, SEC61A1, SERBP1, SERINC5, SETMAR, SETX, SF3B2, SIAH2, SIK1, SIRT7, SIVA1, SLC11A2, SLC17A5, SLC19A2, SLC25A22, SLC35E3, SLC5A8, SLC71A2, SMARCAD1, SMARCC1, SMC3, SMPD2, SNX14, SOCS7, SPATA13, SPOP, SPRY4, SREK1, SREK1IP1, SRGAP1, SRI, SRSF11, SRSF6, SSB, SSNA1, STX7, SUN1, SYNJ1, SYPL1, TAF4B, TAOK3, TARDBP, TASL, TCTA, TEAD1, TENT4A, TENT4B, TFF3, THOC2, THUMPD1, TJP1, TM2D3, TMCO1, TMEM128, TMEM256, TMEM41A, TMEM50B, TMEM70, TMTC1, TNFRSF1B, TNPO2, TOMM7, TOPORS, TPD52L2, TRIM8, TRMT10B, TSPAN12, TUSC2, TXNDC17, TXNIP, UBA52, UBE2G2, UBE2W, UBR7, UBXN7, UQCR11, URB2, USP1, USP47, USP7, UTP6, VAMP7, VANGL2, WBP1L, WBP4, WDR3, WIPF2, WTAP, WWC3, XPOT, YIPF5, YTHDF2, YWHAB, ZBED11, ZBTB35, ZBTB49, ZC3H13, ZCRB1, ZNF277, ZNF331, ZNF33B, ZNF395, ZNF441, ZNF598, ZNF606, ZNF652, ZNF695, ZNHIT3, ZNRF3, ZWILCH

Column: supp_gr.198044.115_Supplemental_Table_S2.xls-Supplemental_Table_S3-Unnamed_11
Caption: Supplemental Material
Genes (6): BTBD1, PLBD2, TLE2, TMLHE, TOR3A, UQCRC1

Column: supp_gr.198044.115_Supplemental_Table_S2.xls-Supplemental_Table_S3-Unnamed_13
Caption: Supplemental Material
Genes (570): ABCC4, ABCF2, ABTB2, ACCSL, ACOT9, ACTL8, ADAD1, ADAMTS17, ADAMTSL3, ADCY9, ADGRG1, ADGRG3, ADIPOR2, AHRR, AK5, AKIRIN2, ALOX12B, ALOX15, AMOT, AQP3, ARGFX, ARHGEF7, ARL6, ARL8B, ASZ1, ATG14, ATG3, ATG5, ATOSA, ATP6V1D, AURKA, AURKC, BAIAP2, BAIAP2L2, BARX2, BCAS2, BCL2L15, BCL6B, BIK, BPGM, BSG, BTBD18, BTG4, BTRC, C11orf24, C12orf43, C19orf38, C1orf146, C5AR1, C7orf25, CABLES1, CABYR, CACNA2D1, CAND2, CBLL1, CCDC146, CCDC174, CCDC3, CCNE1, CD177, CDC42EP4, CDH3, CDK20, CDV3, CENPL, CEP78, CFAP20, CHRNA7, CHST15, CIART, CIBAR2, CIMAP1D, CISH, CLPTM1L, CLPX, CLUH, CMKLR2, CNBD1, CNBP, CNNM2, CNOT4, CNTN5, COPS3, CPLX4, CPT1C, CREB3L3, CSMD1, CSNK1E, CSNK2A2, CSTF1, CTNND1, CUL4B, CXorf38, CYLD, DAZL, DBP, DCAF4L2, DCT, DDX25, DDX27, DDX53, DENND1C, DHRS7, DIDO1, DKC1, DLGAP5, DMRTB1, DNAAF4, DNAJA2, DNALI1, DOK6, DPPA3, DR1, DRAM1, DRC7, DRP2, DUSP18, DUXA, DYNC1LI1, DZIP1, E2F1, EBF1, ECM2, EEF1E1, EIF1, EIF4H, ELK3, ELL3, ELOVL3, ENO2, EPB41L4A, EPS8, ESR2, EXD1, EYA1, FA2H, FAM151A, FBXO34, FGF14, FHIP1A, FHOD3, FKBP6, FNDC7, FOXR1, FOXRED2, FUT2, FYTTD1, G3BP2, GABARAPL2, GABPB1, GARNL3, GATAD2B, GDA, GDAP1, GDF9, GEMIN5, GINS2, GINS3, GIP, GLCCI1, GLYAT, GMEB1, GMNN, GNA12, GNAI1, GNAZ, GNB5, GOLGA5, GON4L, GOSR2, GPAT2, GPBP1, GPC5, GPR153, GPR158, GPX5, GRID1, GRIN2B, GRM7, GRPEL1, GRSF1, GTF3C1, GTF3C2, GTF3C4, GTF3C5, GUCY2D, H1-1, H1-4, H2BC18, H3-3B, HAPSTR1, HBEGF, HCRTR2, HDIP1, HEY1, HIPK4, HMCN1, HNRNPF, HSF2BP, HYLS1, IAPP, IDS, IER2, IER3, IER5, IFRD1, IFT38, IL34, IL5RA, ILRUN, IRAG2, IRF8, ITGA4, ITPR1, IZUMO1R, JAM3, JPH3, KASH5, KATNAL1, KBTBD6, KCNJ1, KCNJ5, KCNJ6, KCTD3, KHDC1, KIAA0319, KIAA1191, KIF21B, KITLG, KLF12, KLF17, KLHL26, KLHL35, KLRG2, KNOP1, KPNA2, KRABD1, L1TD1, LARP1B, LARP4, LDHA, LDLRAD3, LETM1, LGALS4, LHFPL4, LHX2, LIN52, LMOD3, LPAR2, LPAR3, LRGUK, LRRC42, LTV1, LUZP2, LYAR, LYPD6, MAD2L1BP, MAEL, MAFF, MAGEB1, MAGEB2, MAMDC2, MAOA, MAP1LC3B, MAP1LC3B2, MAP3K3, MAP4K4, MAP6, MAP7D2, MAPK1, MAPT, MAX, MB21D2, MCPH1, MCTP1, MED19, MESP1, MICB, MIS12, MLF1, MOCOS, MRAS, MRC2, MSH2, MSL3, MTERF4, MTF1, NAA11, NAGPA, NAMPT, NCOA1, NEFH, NEFM, NEK2, NETO2, NFKBID, NGDN, NGRN, NIPA1, NKX3-1, NOCT, NOP56, NR3C2, NRIP3, NUB1, NUFIP1, NUP35, NUP62, NXT2, OCA2, OR2L13, OSBP2, OSCP1, OSER1, OTOA, PABIR1, PAGE1, PAGE5, PARD6G, PARP16, PARVG, PBK, PCLO, PCP4L1, PDCD2L, PDCL3, PEX3, PHACTR3, PHEX, PHLDB3, PID1, PIK3CG, PIM1, PINX1, PITHD1, PLAAT5, PLAGL2, PLAUR, PLEKHB1, PLEKHM3, PLEKHO1, PLK3, PLS1, PLXDC1, PLXNA4, POLR1D, POLR1G, POLR2C, POLR3D, POLR3G, POLR3K, POU5F1, PPP1R13B, PPP1R14C, PPP1R15A, PPP1R2, PPP2R2A, PRAF2, PRAMEF10, PRAMEF11, PRAMEF19, PRAMEF20, PRPS1, PRR19, PRRT1, PRSS1, PRSS2, PSD3, PTHLH, RAB30, RAB3A, RAB5C, RAMAC, RAP1B, RAPH1, RASSF8, RBBP4, RBM22, RBM38, RBM4, RBM4B, RBMX2, RCBTB2, RELN, REPS2, RFPL4A, RFPL4B, RHBDD2, RIMS4, RMND5A, RND1, RNF11, RNF115, RNF138, RNF169, RNF212, ROBO2, ROS1, RRP8, RRS1, RUMY1, RUNX1T1, SALL4, SAMD4A, SAP18, SDE2, SENP8, SERPINF1, SETDB2, SHMT1, SIAH1, SIX2, SLC10A4, SLC16A1, SLC16A14, SLC1A6, SLC25A31, SLC25A32, SLC25A38, SLC27A2, SLC30A3, SLC35E4, SLC35F4, SLC39A6, SLC3A1, SLC4A4, SLC60A1, SLC61A1, SLC7A5, SLC8A1, SLU7, SMCO1, SMCR8, SMIM13, SMIM15, SNAI1, SNRNP35, SNX1, SNX25, SNX29, SOHLH1, SOX15, SOX30, SPOP, SPPL3, ST3GAL1, STAG3, STEEP1, STK31, STXBP1, SUPT7L, SUSD4, SYCP2, TAF7, TAFA2, TCF15, TENT5C, TERF2IP, TFIP11, TIFA, TIGAR, TIGD3, TIMCC, TIMM9, TMCC2, TMEM108, TMEM109, TMEM132D, TMEM138, TMEM178B, TMEM185B, TMEM218, TMEM231, TMEM266, TMEM35A, TMEM45A, TMEM92, TOMM70, TRIM24, TRIM44, TRIM51, TRIM77, TRIP12, TRPC7, TTC1, TTC39C, TTC4, TTC9B, TTC9C, TTI1, TUBA3C, TUBA3E, TXLNG, UAP1, UBE2G1, UBE2L6, UBL7, UNG, UPB1, UPP2, URGCP, USP10, USP29, USP7, UTP11, UTP14A, VKORC1L1, WASF1, WDR25, WDR41, WDR45, WDTC1, YBX3, YPEL1, YPEL2, YPEL5, ZAR1L, ZBTB20, ZBTB33, ZBTB37, ZCCHC7, ZCWPW1, ZFAND2A, ZFAND5, ZFR2, ZNF132, ZNF134, ZNF16, ZNF17, ZNF211, ZNF22, ZNF223, ZNF227, ZNF235, ZNF250, ZNF256, ZNF257, ZNF280A, ZNF284, ZNF285, ZNF296, ZNF350, ZNF394, ZNF398, ZNF410, ZNF416, ZNF417, ZNF45, ZNF461, ZNF528, ZNF547, ZNF548, ZNF549, ZNF57, ZNF571, ZNF582, ZNF597, ZNF667, ZNF669, ZNF671, ZNF689, ZNF70, ZNF710, ZNF77, ZNF773, ZNF774, ZNF878, ZNF92, ZNHIT3, ZSCAN22

Column: supp_gr.198044.115_Supplemental_Table_S2.xls-Supplemental_Table_S6-Supplemental_Table_S6_The_five_types_of_maternal_genes_identified_in_the_individual-embryo_samples
Caption: Supplemental Material
Genes (1110): ABCC4, ABHD17B, ABI2, ABI3BP, ABL1, ABTB3, ACCSL, ACTL8, ACTR3B, ACVR1B, ADAMTS18, ADAMTS3, ADAR, ADCY7, ADD3, ADGRA3, ADGRD1, ADGRG6, ADH5, ADPGK, AGGF1, AK1, AKAP1, AKAP11, AKAP6, AKIP1, AKIRIN2, AKTIP, ALAS1, ALDH1A2, ALDH9A1, ALKBH1, ALOX15, ALOX15B, AMPD3, ANKRD17, ANKRD37, AP5S1, APC, APH1A, APPL2, ARAP2, ARFIP1, ARHGAP20, ARHGAP32, ARHGEF28, ARHGEF3, ARHGEF33, ARL13B, ARL14EP, ARMC8, ARMC9, ARSK, ASB8, ASF1B, ASXL3, ATF2, ATF7IP2, ATOSA, ATP13A5, ATP2B2, ATP2C2, ATP8A1, ATRNL1, ATXN1, ATXN1L, ATXN2, AURKA, AURKC, B4GALT1, BACC1, BACH1, BACH2, BAIAP2, BANP, BARD1, BAZ1A, BAZ2B, BBS10, BBS4, BCAR1, BCAS1, BCL10, BCL2L10, BCL2L11, BFAR, BICC1, BIN3, BLCAP, BLNK, BMP15, BMP4, BMP5, BNIP1, BNIP3L, BOD1, BPGM, BRCA1, BRD2, BRI3, BRME1, BRPF1, BTBD10, BTBD8, BTG4, BUD13, C1orf146, C1orf210, C1orf226, C6orf136, C8B, CA12, CACNA2D1, CACTIN, CADPS, CAMK2G, CAND2, CAPN14, CARMIL1, CASTOR1, CAV2, CBL, CBLL1, CBX2, CCBE1, CCDC102A, CCDC112, CCDC13, CCDC146, CCDC170, CCDC177, CCDC191, CCDC25, CCDC27, CCDC6, CCDC71L, CCDC73, CCDC77, CCDC82, CCDC88A, CCDC88C, CCNI, CCR7, CCSAP, CD177, CD226, CD70, CD86, CDC20, CDC45, CDC5L, CDCA8, CDH17, CDH18, CDH3, CDIP1, CDK2AP2, CDKN2B, CDS1, CDS2, CELF2, CEMIP2, CENPL, CENPQ, CEP120, CEP152, CEP170B, CEP295, CEP57, CEP57L1, CEP78, CEP83, CEP95, CEP97, CERS2, CFAP206, CFAP58, CHAC2, CHD4, CHEK1, CHIC1, CHST15, CIART, CIB1, CLDN12, CLEC10A, CLIP4, CLK3, CLOCK, CLPTM1L, CLSPN, CLSTN1, CLSTN2, CMKLR2, CMTM8, CMTR1, CNKSR2, CNNM1, CNOT4, CNOT6L, CNOT7, CNRIP1, CNST, CNTNAP2, CNTRL, COL5A1, COQ10B, CORO2A, COX7A2L, CPAP, CPEB1, CPEB4, CPED1, CPLX4, CPNE2, CPS1, CPSF4, CRB3, CREB3L2, CRPPA, CRY1, CRYBG3, CRYL1, CSDE1, CSGALNACT2, CSNK1E, CSRP2, CTDP1, CTIF, CTNNA1, CTNNBIP1, CTNND1, CTSC, CUBN, CUEDC1, CUL5, CUX1, CXCR2, CYP39A1, DAZL, DBH, DCAF17, DCAF4L1, DCAF4L2, DCAF5, DCAF6, DCAF7, DCC, DCDC2, DCLK2, DCLRE1A, DCLRE1B, DCP1A, DCP2, DCT, DCTD, DCTN6, DDB1, DDX10, DDX43, DDX59, DDX60L, DEAF1, DENND1C, DENND4A, DGUOK, DHCR7, DHX32, DIRAS2, DIRAS3, DLG1, DMD, DMRTC2, DNAAF9, DNAJB5, DNAJC18, DNAL4, DNER, DNMT1, DOCK8, DOK5, DOP1A, DOP1B, DPF1, DPF2, DRC11, DRC7, DTX2, DUSP14, DUSP18, DUSP2, DUSP22, DUSP29, DUSP7, DVL2, DYNC2H1, DZIP1, EBF1, EDA, EDAR, EDRF1, EEF2K, EEIG1, EEPD1, EGFL6, EIF4E1B, ELAPOR2, ELAVL2, ELF5, ELK3, ELOVL3, ELOVL5, ENSA, ENTPD7, EP300, EP400, EPB41, EPB41L2, EPN2, EPSTI1, ERC1, ERI1, ERMP1, ERP44, ESCO2, ETFA, ETHE1, EXD1, EXOSC3, EXT1, EYA1, F13A1, FADS1, FAM111A, FAM111B, FAM117A, FAM149A, FAM161B, FAM169A, FAM177A1, FAM199X, FAM220A, FAM222B, FAT2, FAT3, FBN2, FBXL5, FBXL7, FBXO30, FBXO33, FBXO46, FBXO5, FCHO1, FDFT1, FEZ2, FGF14, FGF9, FICD, FIP1L1, FKBP6, FMN1, FOXO3, FRAT2, FRMD5, FST, FTL, FUT2, FYN, FYTTD1, GABRA5, GAL, GALNT13, GALNT3, GAREM1, GATAD2B, GATM, GBP6, GCC2, GCH1, GDAP1, GET1, GGACT, GINS3, GJC1, GKAP1, GLCCI1, GLDC, GLE1, GLS2, GLYATL1, GNA12, GNA13, GNAI1, GNB1, GNB3, GNPDA2, GOLGA5, GPATCH1, GPBP1, GPC4, GPC5, GPC6, GPM6B, GPR119, GPR137B, GPR161, GRB7, GREM1, GRHL3, GRK5, GRK7, GRM4, GRM7, GTSE1, GUCD1, GUCY1A2, H3-3B, HACL1, HASPIN, HBEGF, HBP1, HDAC9, HEATR1, HENMT1, HERPUD2, HES6, HEXIM1, HHEX, HIVEP1, HJURP, HK3, HMCES, HMCN1, HNRNPUL1, HOOK1, HOOK3, HOXA7, HOXD8, HSD17B7, HSDL1, HSF2BP, HSPB1, HYLS1, ICA1, IDE, IDS, IFNL2, IFNL3, IFT57, IFT74, IGF2BP3, IGFBP3, IGFBP5, IGSF11, IL15RA, IL17RD, IL1RAPL1, IL27RA, IL4, ILDR2, INA, INCENP, ING3, INPP4B, INPP5E, INSL6, INTS12, INTS15, INTS8, IPO8, IQUB, IRAG2, IRF2, IRF8, ISL1, ITGBL1, ITPRIPL1, ITSN1, IWS1, JHY, KANSL1, KAT6A, KBTBD4, KCNJ6, KCNK5, KCNN2, KCTD13, KCTD2, KCTD3, KCTD5, KDM5A, KDM5C, KIAA0586, KIAA1549L, KIAA1958, KIF15, KIF23, KIFC3, KIN, KLF16, KLHDC3, KLHL1, KLHL18, KLHL28, KLHL3, KLHL7, KPNA3, KPNA7, KRABD2, KRT15, KRT222, LAGE3, LARP4, LARP4B, LCOR, LDHAL6A, LDLRAD3, LEF1, LGMN, LHFPL3, LHFPL6, LHX6, LIMA1, LIN52, LINGO2, LMBRD1, LMO1, LMO7, LMOD3, LNPK, LPAR1, LPAR3, LRCH1, LRCH3, LRIG1, LRP6, LRRC40, LRRC42, LRRC4C, LRRC8B, LRRC8D, LRRC8E, LRRFIP2, LRRN1, LRRTM4, LSM11, LTV1, LYAR, LYPD6, MACO1, MAEL, MAGI2, MAK, MAL2, MAP1B, MAP2K1, MAP2K7, MAP4, MAP4K4, MAP6, MAPK4, MAPK6, MAPRE2, MAPT, MAT2B, MBD4, MBOAT2, MCCC2, MCM3AP, MCOLN2, MCPH1, MCTP1, MCTP2, MECP2, MED12L, MED13, MED14, MED25, MEIS3, METTL22, MFAP2, MFHAS1, MFSD6, MGAT4A, MGAT5, MGST3, MIA2, MINAR1, MINDY3, MIS18A, MKNK1, MLF1, MLLT11, MLLT3, MMS22L, MNS1, MOSPD2, MPDZ, MPHOSPH9, MRAS, MRE11, MRPL43, MSL2, MSL3, MT1A, MTF1, MTMR2, MTMR3, MTR, MUC4, MXD1, MYO9A, MYPOP, MYRIP, NAA11, NAA35, NAGPA, NALCN, NALF1, NAP1L1, NAV2, NBEA, NCAM2, NCAN, NCAPG2, NCOA2, NCOA3, NCOA6, NCOR1, NDRG3, NEB, NECAP2, NEFM, NEIL3, NEK1, NELFA, NELFCD, NEO1, NEUROG2, NF1, NFKBIA, NFRKB, NFXL1, NHLRC3, NIN, NKX3-1, NLRP11, NLRP13, NLRP4, NMNAT3, NOTCH1, NPL, NPS, NR1H2, NR1H4, NR3C1, NR4A1, NREP, NRG4, NRIP3, NRXN1, NSD2, NTM, NUP42, NUP62, NUP85, NUP88, NUP98, OFD1, OIP5, OOEP, OR2A12, OR2A25, OSBPL3, OSTF1, OTUD1, OTUD7B, PABPN1L, PADI4, PAIP1, PAK1IP1, PAK6, PAPSS1, PARD3B, PARD6G, PARP12, PARP16, PASK, PCBP1, PCDH15, PCGF1, PCGF5, PCLO, PCNA, PCNX4, PCP4, PCP4L1, PDE3A, PDE7A, PDE8A, PDE8B, PDGFRL, PDK1, PDPR, PDXDC1, PDZRN3, PEX11A, PEX3, PGAP1, PGRMC1, PHC2, PHF1, PHF21A, PHF6, PHTF1, PHYHIPL, PI4KB, PIAS1, PIAS3, PIAS4, PIGA, PIK3CA, PIK3R3, PIM3, PINX1, PIP5K1A, PITPNC1, PIWIL3, PKNOX2, PLAAT3, PLAG1, PLAUR, PLCE1, PLEKHA3, PLEKHF2, PLK3, PLPPR2, PLRG1, PLS1, PNPLA4, POFUT4, POLB, POLD3, POLDIP3, POLR1H, POLR2A, PPFIA2, PPHLN1, PPP1R3A, PPP4C, PPP6C, PPTC7, PRDM4, PRDM6, PRELID2, PREPL, PRKCQ, PROSER1, PRR15, PRR16, PRR5L, PRRC1, PRRC2C, PSD3, PSMD11, PSMD9, PTEN, PTGER3, PTPN1, PTPN13, PTPRB, PTPRG, PTPRM, PTTG1, PWP1, PXK, PXYLP1, RAB15, RAB27A, RAB29, RABGAP1, RAD23A, RAD54L2, RAD9B, RAP1B, RARS2, RAVER1, RBBP5, RBBP7, RBBP8, RBM15, RBM38, RBM46, RBM4B, RBMX2, RDH12, REV1, RFC3, RFESD, RFFL, RFPL4A, RFWD3, RGMA, RGS16, RGS2, RHPN2, RIGI, RIOK1, RIOK3, RIPOR1, RIPOR3, RMC1, RNF10, RNF111, RNF114, RNF20, RNF216, RNF34, RNF38, ROR2, RPRD2, RRS1, RSPO2, RSPRY1, RSU1, RTN1, RTP1, RTRAF, RTTN, RUNX1T1, S100PBP, SAFB2, SALL2, SAMD4B, SAP30, SASS6, SATB1, SATB2, SAXO6, SAYSD1, SC5D, SCAI, SCAMP1, SDCCAG8, SEC13, SEC14L1, SEC22A, SEC62, SECISBP2, SECISBP2L, SEMA4D, SERINC5, SERP2, SERTAD3, SETDB2, SF3A3, SFSWAP, SGCZ, SGMS2, SH2D4A, SH2D4B, SHC4, SHCBP1, SHISAL1, SIAH3, SIGLEC10, SIN3A, SIX2, SKA1, SKAP2, SKP2, SLAIN1, SLC12A2, SLC12A5, SLC19A2, SLC1A2, SLC24A1, SLC25A22, SLC25A31, SLC25A44, SLC30A4, SLC33A1, SLC37A1, SLC39A10, SLC39A12, SLC39A6, SLC3A1, SLC43A1, SLC4A4, SLC4A7, SLC5A11, SLC5A8, SLC7A6OS, SLC9B2, SLC9D1, SMAD2, SMARCA2, SMARCD1, SMKR1, SMURF2, SNAPIN, SNX16, SNX25, SOCS7, SOHLH2, SORCS1, SORCS3, SORL1, SOX30, SP2, SPATA2, SPATA22, SPATA6, SPINDOC, SPOCK1, SPRTN, SPTB, SRPK1, SRPX, SRSF12, SSBP3, STARD13, STAT3, STK24, STK35, STK4, STMND1, STRIP2, STX12, STX17, STX6, SUCO, SUN1, SUPT20H, SUSD6, SVOPL, SYCP2, SYK, SYNM, SYT14, SYT16, SYTL2, SYVN1, TADA1, TADA2B, TAF3, TAF5L, TAF7, TANC2, TAT, TAX1BP1, TBC1D22A, TBCK, TBPL1, TCAF1, TCOF1, TDRD1, TECPR2, TEK, TENT2, TENT4A, TENT5C, TERB1, TET3, TEX14, TEX2, TEX26, TEX9, TFAP2D, TFG, TGIF2LX, THBS1, THBS4, THOC1, THOC3, THSD7A, TIAM1, TIFA, TIPARP, TMC5, TMCC1, TMEM109, TMEM131L, TMEM138, TMEM150A, TMEM163, TMEM169, TMEM171, TMEM182, TMEM218, TMEM231, TMEM52, TMEM60, TNFRSF19, TNFRSF1B, TNPO2, TNPO3, TOP2B, TOPORS, TOR2A, TP63, TPD52, TPP2, TPRA1, TRAFD1, TRAM2, TRAPPC8, TRIM24, TRIM77, TRIP11, TRPC3, TRPC7, TSC22D2, TSNAX, TSPAN5, TSPAN7, TSTD2, TTC28, TTC3, TTC5, TUBA1A, TUBA1C, TUSC2, TXNDC11, TXNDC16, UBC, UBE2D3, UBE2H, UBE2I, UBE2Q2, UBE2R2, UBE2W, UBE3D, UBFD1, UBIAD1, UGGT2, UHRF1, UHRF2, UNC79, UNG, USB1, USP10, USP13, USP44, USP45, USPL1, VAV3, VCF1, VMA12, WASF1, WDFY1, WDR26, WDR47, WDR76, WEE2, WFDC2, WIPF2, XKR8, XPR1, YPEL1, YPEL5, ZBTB2, ZBTB22, ZBTB33, ZBTB44, ZBTB49, ZC3H18, ZCCHC14, ZCCHC17, ZCCHC7, ZFP69, ZFPM2, ZHX1, ZHX2, ZKSCAN2, ZMYM2, ZMYM5, ZMYND11, ZNF106, ZNF17, ZNF174, ZNF195, ZNF202, ZNF211, ZNF236, ZNF256, ZNF280B, ZNF280C, ZNF284, ZNF385D, ZNF407, ZNF420, ZNF461, ZNF513, ZNF549, ZNF597, ZNF598, ZNF620, ZNF641, ZNF652, ZNF689, ZNF770, ZNF773, ZNF774, ZNF805, ZNF829, ZNRF3, ZP2, ZP4, ZSWIM3
